Paper: PMC11172770
Gene lists read by software from the paper's tables and supplementary files (Rummagene). Names were converted to human gene symbols, whatever the organism studied; row order is not kept.

Column: ijms-25-06111.nxml-Table_1-Unnamed_0
Genes (15): BARD1, BCL2L1, BRCA1, BRCA2, BRIP1, CDK12, CHEK2, MAP3K1, MCL1, MDM2, NBN, PALB2, PIK3CA, PTEN, RAD51B

Column: ijms-25-06111.nxml-Table_1-Figg_Lab_Panel
Genes (5): AKT1, AR, ATM, BCL2, TP53
